Gene lists read by software from the paper's tables and supplementary files (Rummagene). Names were converted to human gene symbols, whatever the organism studied; row order is not kept.

Genes (633): AAGAB ABCA1 ABITRAM ABTB2 ACADM ACBD5 ACTB ACTG1 ACTR3 ADAM9 ADAMTS6 ADGRL1 ADK AGA AGGF1 AKAP1 AKIRIN1 ALDH16A1 ALG10B ALG5 AMOTL2 ANKIB1 ANKRA2 ANO6 ANP32E ANTXR1 AP2S1 AP3S1 APOLD1 APTX ARID1A ARL2 ARL2BP ARL6IP5 ARLN ARMC1 ARMC5 ARPC5 ASAP1 ASAP2 ASNSD1 ASXL1 ATAD2B ATF2 ATF6 ATG12 ATP5ME ATP5PD ATP8B2 ATRX AZIN1 B3GALNT2 B3GNT5 BAK1 BBS1 BCL2L1 BCL6 BDH2 BET1 BFAR BICD2 BLOC1S1 BMAL1 BMF BMPR1B BNIP3L BROX BTD BZW1 CANX CARMIL1 CBS CCDC22 CCDC80 CCDC86 CCNC CCNG2 CDC16 CDC37 CDC42BPA CDC50A CDC73 CDK16 CDK17 CDK6 CDKN1A CEMIP2 CEP104 CEP41 CHCHD3 CHD6 CHD8 CHMP1B CHRAC1 CILK1 CIRBP CLDN12 CLIP1 CMPK1 CMTM3 CNIH1 CNOT4 COIL COL5A2 COMMD6 COPS3 COPZ1 COX6C COX7B COX8A CPSF2 CPSF7 CRABP2 CREBBP CREBL2 CRELD2 CSRP1 CTNNA1 CUL1 CYP20A1 DAAM1 DAPK1 DCAF11 DCTD DCUN1D4 DENND5A DEPDC1 DFFA DGCR2 DHFR2 DHX33 DKC1 DKK1 DKK2 DNAJB11 DNAJC16 DNAL4 DNMT1 DPH3 DPM3 DUT DZIP1 E2F6 EDEM1 EEF1AKMT3 EFNA5 EID1 EIF2S2 EIF3D ELL2 ELMOD2 ELOC ELOVL6 EMSY ENTPD4 ENY2 EPM2AIP1 ERGIC2 ERGIC3 ERLIN2 ETV1 EXOC5 EXOC6B EXTL3 FAF2 FAHD1 FAM120A FAS FASTK FAT4 FBN1 FBXL19 FBXL20 FBXO45 FCHSD2 FGD6 FLAD1 FLRT3 FMNL2 FNDC3A FNTA FRAS1 FRG1 FRMD6 FST FUBP3 FUNDC2 FUT8 FZD7 GAB1 GABARAPL1 GABPA GABPB1 GALNT7 GAS1 GASK1B GBF1 GDI1 GFRA1 GFUS GGPS1 GINS3 GJA1 GLIS3 GLYCTK GMFB GNAI1 GNAQ GNB4 GNG11 GOLT1B GOT2 GPCPD1 GPR107 GPR108 GPR155 GTF2I GULP1 H1-2 H2BC9 H4C5 H4C8 HACD2 HACD3 HAS2 HAX1 HDAC4 HECTD2 HERC5 HEY1 HHAT HIF1A HINT1 HIPK2 HIPK3 HLCS HLTF HMG20A HMGA2 HMGCL HNRNPUL2 HS6ST1 HSPA1B HSPBP1 IFI6 IFIT3 IFNAR1 IGFBP3 IL6ST INSIG2 INVS IREB2 IRF2BP2 IRS1 ITGA6 ITGAV ITPRIP JAG1 KATNAL1 KAZN KCTD18 KCTD7 KHNYN KHSRP KIAA0232 KIAA1217 KIF13A KIF26B KITLG KLHL24 KPNA6 KPNB1 KPTN KTN1 LCMT2 LIPT1 LRP4 LRRN3 LSM3 LSM4 LTBP1 LYPLA1 MAGI1 MAGOHB MAML2 MAML3 MAMLD1 MAN2A1 MAP1B MARCHF6 MARK3 MBD2 MBNL2 MCFD2 MCL1 MED12 MED14 MED18 MED20 MEF2A MEPCE MESD MEX3A MIDN MLLT3 MMADHC MMP11 MOB1A MOV10 MRPL19 MRPL33 MRPL51 MRPS10 MRPS28 MRPS33 MTIF2 MTMR10 MTMR9 MTRF1L MYC MYH10 MYL12A MYO1B MYOF NAA38 NAGPA NARS1 NCAM1 NCKAP1 NDUFB6 NDUFS4 NEGR1 NEK4 NF1 NFAT5 NFIB NFKB2 NFKBIE NMB NOL10 NOTCH1 NOTCH3 NOX4 NR4A3 NRBP1 NRP1 NTAQ1 NUCKS1 NUDT1 NUDT2 NUP35 NUP54 NXT2 OMA1 OSBP OSBPL8 OSTC OSTM1 OTUD5 OXCT1 PAFAH2 PAIP1 PAIP2B PANK3 PAPOLA PATZ1 PBXIP1 PCDH18 PCNX1 PDCD6 PDGFC PDHB PDIA6 PEAK1 PEG10 PEX2 PHC3 PHLDA1 PHPT1 PHYH PIGP PIK3R1 PKIG PLEKHB2 PLPP3 PM20D2 PNRC1 POGK POLD3 POLR3D POU3F3 PPFIBP1 PPIL3 PPP1R10 PRCC PRDM4 PRKAB2 PRMT1 PRPF38A PSMB6 PSMC3 PSMC6 PSMD14 PSTK PTPN21 PTPRG PTX3 PUS3 RAB11B RAB23 RAB2B RAB30 RAB31 RAB7A RABEP2 RABGAP1 RAD21 RB1 RBCK1 RCAN1 RCN2 RECK REEP3 RGMB RHOQ RIF1 RING1 RIT1 RMI1 RNASEH1 RNF14 RNF141 ROBO1 RPL21 RPL35A RPS15A RPS19BP1 RPS27L RPS6KA2 RPS6KB1 RRP15 RRP1B RSF1 RTN4 SACS SALL2 SART1 SBDS SDAD1 SEC23IP SEMA3A SEMA4C SEPTIN10 SEPTIN11 SERINC1 SERINC3 SETBP1 SFT2D2 SFXN5 SGCB SGCE SIX4 SLC25A13 SLC25A23 SLC2A3 SLC30A7 SLC35A3 SLC35B2 SLC38A1 SLC38A2 SLC39A7 SLC39A9 SLC41A3 SLC43A2 SLC7A11 SLC9A8 SLIRP SMAD1 SMAD2 SMAP2 SMARCE1 SNAP23 SNRPD2 SOX4 SPARC SPCS3 SPOP SPRY1 SPRY2 SPRY4 SPTLC1 SPTY2D1 SRPRA SRRM2 SS18 SSB SSBP1 SSR3 ST3GAL5 ST6GALNAC5 STAM STMN1 SUDS3 SULF2 SUMO2 SURF4 SYF2 SYTL2 TAF15 TANC1 TAOK1 TAPT1 TBX2 TCEA1 TCIM TDG TEAD1 TEAD2 TET1 TFAM TFDP2 THAP5 THG1L THNSL1 THRAP3 TIAM1 TIGAR TIGD7 TIMCC TM7SF2 TMCO1 TMED2 TMEM106B TMEM131 TMEM131L TMEM167A TMEM209 TMEM267 TMEM43 TMEM51 TMEM87A TMEM87B TMTC2 TMTC4 TMX3 TNFRSF10B TNRC6B TOB2 TOMM22 TOMM5 TOMM7 TOR1AIP2 TOR1B TP53INP1 TPM4 TRAM1 TRIB2 TRIM44 TTC17 TTC23 TUBA1A TUBB TWF1 TWSG1 TXNL4A UBE2A UBE2H UBE2Q1 UBTD2 UCK2 UFC1 UFL1 UHRF1 ULK3 USP11 USP15 USP3 VBP1 VCAN VCL VDAC1 VPS26A VPS26B VPS26C VPS28 VPS36 VPS54 WASHC5 WASL WDFY3 WDR11 WIZ WWTR1 YBX3 YIPF6 YME1L1 YOD1 YPEL5 YWHAB YWHAG ZBTB2 ZBTB33 ZBTB40 ZBTB5 ZC3H10 ZCCHC14 ZCRB1 ZFAND2A ZFHX4 ZFP36L1 ZFP36L2 ZFYVE9 ZKSCAN1 ZMYM4 ZNF274 ZNF317 ZNF362 ZNF37A ZNF462 ZNF470 ZNF512B ZNF524 ZNF546 ZNF585B ZNF586 ZNF621 ZNF678 ZNF736 ZNF75A ZNF783 ZNF841 ZNF880 ZSCAN20
Column: tp201562x17.xls-Sheet1-Supplementary_Table_15_Differentially_expressed_genes_prevviously_identified_as_having_CHD8_bound_by_Sugathan_et_al_41
Caption: Click here for additional data file

Genes (216): AAGAB ABTB2 ACADM ACTB ACTR3 ADAM9 ADGRL1 ADK AGA ALG10B ALG5 ANP32E ANXA2 AP5S1 APOLD1 ARID1A ARL13B ARMC1 ARPC5 ASXL1 ATF6 AZIN1 B3GALNT2 BCAS4 BCAT1 BLOC1S6 BNC2 BORCS6 C5orf15 CAMSAP2 CCSAP CDC73 CDK17 CENPF CHD8 CILK1 CISD1 CLIC1 CNN2 CNOT4 COL5A2 COPZ1 COTL1 COX6C CREBL2 CREBRF CSNK1G1 CTNNA1 CUL1 CYB5A DCP2 DENND5A DFFA DHX33 EFNA5 EHBP1 ELOC ELOVL6 EML6 EMSY ENOX2 ETV1 FAT4 FBXO36 FGD6 FGFR1 FLOT1 FNDC3A FRAS1 FRMD6 FUNDC2 GALR1 GBF1 GGPS1 GJA1 GOT2 GTSF1 GULP1 H1-2 H2AC13 H2BC13 H2BC9 H3C6 H3C7 H4C5 H4C8 HACD2 HEY1 HMG20A HNRNPUL2 HSPA1B IGFBP3 INSIG2 INVS IRF2BP2 IRS1 ISY1 ITGAV KBTBD2 KCNH1 KLHL24 KPNB1 LBR LIPT1 LSM4 LYPLA1 MAML3 MAP4 MARCHF6 MCL1 MESD MLLT3 MMADHC MRPL19 MRPS10 MRPS33 MSRA MTFR1 MYC MYL12A NAA38 NARS1 NCKAP1 NDC1 NDUFB6 NDUFS4 NEBL NFAT5 NFIA NFIB NR4A3 NRBF2 NUAK2 NUCKS1 NUDT1 NUDT2 NUP35 NXT2 OSBP PM20D2 PNRC1 POGLUT3 PPFIBP1 PPIL3 PPP1R10 PRCC PRKG1 PRRC2B PSMB6 PSMC6 PSMD14 PSMG1 PXDC1 RAB2B RAB30 RAD21 RASSF3 RMI1 ROBO1 RPA3 RPL35A RPS15A RRM2 SDAD1 SEMA3D SEPTIN11 SGCE SGK1 SIX3 SLC12A6 SLC2A3 SLC38A2 SMARCE1 SNAP23 SOX4 SPCS3 SPRY1 SPRY4 SPTBN1 SRRM2 SSB SSBP1 STK17A SURF4 SYF2 TDG TET1 TMED2 TMEM209 TMEM87A TMX3 TOB2 TOMM22 TOMM7 TOX TRIM7 TSC22D1 TSPAN33 TTC23 TUBB TWF1 UBE2H UCK2 UFC1 UHRF1 USP11 VPS26C WDFY3 YOD1 YWHAG ZBTB40 ZBTB5 ZFP36L1 ZNF25 ZNF318 ZNF546
Column: tp201562x15.xls-Sheet1-Supplementary_Table_13_Differentially_expressed_genes_previously_identified_as_having_CHD8_bound_by_Subtil-Rodriguez_et_al_14
Caption: Click here for additional data file

Genes (604): ABCA1 ABCC1 ABLIM3 ACADM ACTB ACTG1 ACTR3 ADAM19 ADAM9 ADIPOR1 AGA AGGF1 AGO4 AKAP1 ALG5 ALK AMOTL2 ANK3 ANP32E ANTXR1 ANTXR2 ANXA2 AP2A2 AP3S1 ARC ARHGAP35 ARHGDIB ARHGEF17 ARID1A ARL2 ARL6IP5 ARPC1A ARPC5 ASAP2 ASCC3 ASCL1 ATF2 ATG12 ATP1B1 ATP2B1 ATP2B4 ATP5ME ATP5PD ATP8A1 AXL BAK1 BBS1 BCAP31 BCL2L1 BCL6 BDNF BET1 BLOC1S1 BLOC1S2 BMAL1 BMF BMPR1B BNC2 BRD4 BTF3L4 BZW1 C1S CACNA2D2 CAMKK2 CANX CASP4 CAV1 CAV2 CBFA2T2 CBL CCDC22 CCNC CCNG2 CD59 CDC16 CDC42 CDC42BPA CDC42EP1 CDC42EP5 CDC50A CDC73 CDK14 CDK16 CDK17 CDK6 CDKN1A CDKN2B CEBPB CEMIP CENPF CERK CHAC1 CHCHD3 CHD6 CHD8 CHGB CHRAC1 CHRNA7 CILK1 CIRBP CLDN1 CLIC1 CLIP1 CNN2 CNTN1 COL18A1 COL23A1 COL6A1 COPS3 CORO1C COTL1 COX7A2L COX7B COX8A COXFA4 CPE CPSF2 CREBBP CREBL2 CSF1 CSTB CTNNA1 CTSK CUL1 CXCL8 DAG1 DCN DCP2 DFFA DHCR7 DHRS2 DKC1 DKK1 DKK2 DLG5 DNAH1 DNAJB11 DNMT1 DNMT3A DRD2 E2F6 EBF1 EDEM1 EEF1A2 EFR3A EGFR EGR1 EHD2 EHD4 EIF2S2 EIF3D ELF1 ELL2 ELOC ELOVL6 ENOX2 EPAS1 EPHA2 EPHB2 ETV1 EVA1A EXOC5 EXTL3 F2RL2 FAF2 FAHD1 FAS FASN FBH1 FBLN5 FBN1 FBN2 FBXL20 FBXO45 FCHSD2 FGD6 FGF2 FGFR1 FGFR4 FLNC FLOT1 FNBP1 FNDC3A FNTA FRMD6 FURIN FZD7 GAB1 GABARAPL1 GABPA GABPB1 GALR1 GAS1 GBF1 GCC2 GCN1 GDI1 GET1 GFPT1 GFRA1 GINS3 GJA1 GMFB GNAI1 GNAQ GNB4 GNG11 GNG4 GOT2 GPR108 GSN GTF2I GTF3A GULP1 H1-2 H1-3 H2AC13 H2AC15 H2AC16 H2AC21 H2BC13 H2BC26 H2BC9 H3C11 H3C8 H4C5 H4C8 HACD2 HACD3 HBEGF HDAC4 HERC5 HGF HID1 HIF1A HINT1 HIPK2 HIPK3 HLTF HSPA12A HSPA1B HSPA2 HSPB3 HSPBP1 ICAM1 IFNAR1 IGF2 IL11 IL13RA1 IL13RA2 IL1R1 IL20RA IL4R IL6ST INHA INVS IQGAP2 IQGAP3 IRS1 ITGA2 ITGA4 ITGA5 ITGA6 ITGAV ITGB4 JAG1 JUN JUNB KATNAL1 KAZN KCNB1 KCNK3 KCNMA1 KHSRP KIF13A KIRREL1 KLF5 KPNA6 KPNB1 KPTN LAMA5 LBR LGALS1 LIFR LIMA1 LIMS1 LMO7 LRP1 LRP4 LSM4 LTBP1 MAFG MAGEA12 MAGI1 MAGOHB MAML2 MAML3 MAP1B MAP1LC3B MAP3K2 MAP4 MAPK8 MARK3 MATN2 MBD2 MBTD1 MCAM MCL1 MDN1 MED14 MED18 MED20 MEF2A MEN1 MESD MFAP5 MICAL2 MLLT1 MLLT3 MME MMP3 MOB1A MOV10 MPI MRPL17 MRPL19 MRPS10 MTIF2 MTMR9 MXD1 MXI1 MYC MYH10 MYLK MYO18A MYO1B MYO9A NAGPA NANOS1 NARS1 NCKAP1 NDUFA1 NDUFB6 NDUFS4 NEFL NEMP1 NEXN NF1 NF2 NFASC NFE2L3 NFIA NFIC NFIX NFKB2 NFKBIE NGFR NOTCH1 NOTCH3 NPAS2 NPTX1 NR4A3 NRBF2 NRBP1 NRG1 NRP1 NRP2 NSG2 NTAQ1 NUAK2 NUCKS1 NUDT4B NUP54 ORMDL3 OSBPL3 OSMR OSR1 P3H1 PAF1 PAPOLA PATZ1 PBXIP1 PCK2 PDE4D PDE7B PDGFD PDHB PDIA6 PDP2 PER3 PHC3 PHPT1 PIK3R1 PIP4K2A PKIG PKP2 PLA2G6 PLAT PLEKHB2 PLPP3 PNPO PPARA PPFIBP1 PPL PPP2CB PRAG1 PRDM4 PRDX4 PRKAA2 PRKAB2 PRKACA PRKG1 PRMT1 PRNP PROX1 PSG9 PSMB6 PSMC3 PSMC6 PSMD14 PTK2B PTK6 PTN PTPN18 PTPN21 PTPRK PTPRR PUS7 RAB11B RAB2B RAB30 RAB35 RAB5B RAB6B RAB7A RABGAP1 RALGPS2 RASGRP3 RB1 RCN2 REPS2 RGS2 RGS4 RIN2 RING1 RINT1 RIT1 RMDN3 ROBO1 RPA3 RPS15A RPS6KA2 RPS6KA5 RPS6KA6 RPS6KB1 RRM2 RRP15 RTCA RTN4 S100A10 S100A11 S100A6 S1PR3 SACS SAMD4A SART1 SASH1 SCG3 SCN2A SDAD1 SEMA3F SEPTIN11 SEPTIN4 SERINC1 SERPINB8 SERPINE1 SGCB SGCD SGK1 SGPP1 SH3D19 SHMT2 SIX3 SLC16A1 SLC25A13 SLC25A34 SLC35F6 SMAD1 SMAD2 SMARCE1 SMS SMURF2 SNAP23 SNCAIP SNRPD2 SNTB1 SORBS2 SORL1 SORT1 SPARC SPRY1 SPTBN1 SPTLC1 SQSTM1 SRD5A3 SRPRB SRRM2 SSB SSBP1 SSR1 SSR3 ST3GAL3 STAM STAT5A STK39 STOM STRN STX12 STX3 STX6 SUMO3 SURF4 SYNE1 SYS1 SYT4 TACC2 TAF15 TAOK1 TAPT1 TCEANC TCF4 TCP11L2 TDG TFAP2B TFB2M TFDP2 TGFBI TGM2 THBS1 THG1L THRAP3 THY1 TIAM1 TLN2 TMED2 TMEM43 TMOD3 TNC TNFAIP6 TNFSF9 TNNT1 TNRC6B TOB2 TOMM22 TOX TPM1 TRAM1 TSC22D1 TSLIG3A TTBK2 TTC17 TTLL12 TUBA1A TUBB TWF1 TXNL4A TYRO3 UACA UBE2A UBR7 UFL1 UHMK1 UHRF1 ULK3 UNC5B USP11 VAT1L VBP1 VCAN VEGFA VOPP1 VPS28 WASL WDR35 WIZ WWC3 XPOT YBX3 YJU2 YWHAB YWHAG ZBTB18 ZBTB2 ZBTB33 ZCCHC14 ZFAND2A ZFP36 ZMYM2 ZNF274 ZNF317 ZNF362 ZNF462 ZNF512B ZYG11B
Column: tp201562x14.xls-Sheet1-Supplementary_Table_12_Direct_interactions_identified_among_the_protein_products_of_all_differentially_expressed_genes
Caption: Click here for additional data file

Genes (585): ABCA1 ABLIM3 ACTB ACTG1 ADAM19 ADAM9 ADCY1 ADIPOR1 ADK AGA AKAP1 ALAD ALDH16A1 ANK3 ANKRA2 ANPEP ANTXR2 ANXA2 AP2A2 AP2S1 AP3S1 ARC ARHGAP26 ARHGAP29 ARHGAP35 ARHGEF17 ARL2BP ARPC1A ARPC5 ASAP1 ASCC3 ASCL1 ATF2 ATF6 ATG12 ATOSB ATP1B1 ATP2B1 ATP5PD ATP5PO ATP6V0B ATRX AXL BBS1 BCAP31 BCL2L1 BCL6 BDNF BICC1 BLOC1S1 BLOC1S6 BMAL1 BMAL2 BMF BMPR1B BNIP3L BRD4 BST1 BZW1 CACNA1G CAMKK2 CANX CAST CAV1 CAV2 CAVIN1 CBFA2T2 CBL CBS CCDC22 CCN2 CCNC CCSAP CD46 CD59 CDC37 CDC42 CDC42EP5 CDC50A CDC73 CDKN1A CDKN2B CEBPB CHCHD3 CHD8 CHGA CHMP2B CIRBP CNOT4 CNTN1 CNTN4 COIL COL4A2 COL5A1 COL6A1 COPZ1 CORO1C COX6C COX7A2L COX8A COXFA4 CPSF7 CREBBP CREBRF CSNK1G1 CSTB CTNNA1 CUL1 DAG1 DAPK1 DCP2 DFFA DGCR2 DHRS2 DHX33 DKC1 DLK1 DNAH1 DNAJB11 DNAJC1 DNAJC22 DNMT1 DNMT3A DOK4 DPT DUSP7 DUT E2F6 EDEM1 EEF1A2 EFNA5 EGFR EGR1 EHBP1 EHD2 EHD3 EHD4 EIF2S2 EIF3D ELF1 ELOC ELOVL6 EMC8 ENC1 ENOX1 EPB41L1 EPHA2 EPHB2 ETFB ETV1 EVA1A EVI5 EXOC5 F2R F2RL1 FAF2 FAHD1 FAM120A FANCL FAS FASN FBN1 FBN2 FCHSD2 FGF2 FGF5 FGFR4 FHL1 FLNC FLOT1 FNBP1 FNTA FOXK1 FRMD6 FST FURIN FXYD6 GABARAPL1 GABPA GAL GALNT10 GBF1 GCN1 GEM GFPT1 GINS4 GLRX3 GMFB GNAI1 GNAQ GNB4 GNB5 GNG11 GOLT1B GPC3 GRB10 GRIN1 GSN GTF2I GUCY1A1 H1-0 H1-3 H2AC13 H2AC15 H2AC16 H2BC13 H2BC26 H3C11 H3C6 H3C7 H3C8 H4C5 H4C8 HACD3 HAX1 HCFC1R1 HDAC4 HDDC2 HGF HIF1A HMG20A HMGA2 HMGCS1 HRH1 HSPA12A HSPA1B HSPA2 HTR1E IFIT3 IFNAR1 IGFBP3 IL11 IL1R1 IL4R IQGAP3 IRS1 ITGA5 ITGA6 ITGB3 ITGB4 ITGB5 JUN KATNAL1 KAZN KCNAB1 KCNH1 KCNK3 KDM4B KIAA0232 KIAA1217 KPNA6 KPNB1 KRTCAP2 KTN1 LAMA5 LBR LIFR LIMA1 LIMK2 LMO7 LRP1 LRP5 LSAMP LSM3 LYPLA1 MAFG MAGOHB MAML2 MAP1LC3B MAP3K2 MAPK8 MARK3 MATN2 MBD2 MCAM MCF2L MCL1 MDN1 MED12 MED14 MED18 MED20 MFAP5 MICAL2 MIDN MLLT1 MLLT3 MME MMP3 MTHFD1 MTIF2 MTMR9 MYC MYH10 MYL12A MYLK MYO18A MYO1B MYO5C MYO9A MYOF NARS1 NCAM1 NCAM2 NCKAP1 NCS1 NDUFB6 NDUFB9 NDUFS4 NEBL NEFL NEXN NF1 NFASC NFIB NFIC NFKB2 NFKBIE NGFR NIBAN2 NIPSNAP1 NOL10 NOTCH1 NOTCH3 NPAS2 NPTX1 NPTX2 NRBP1 NRP1 NRP2 NSG2 NUAK2 NUCKS1 NUDT4B NUP35 ORMDL3 OSBPL3 OSMR OSR1 OSTC OXTR P3H1 PAM PAPOLA PBXIP1 PCK2 PDGFC PDGFD PDHB PDIA6 PDLIM5 PDP1 PDZRN3 PGRMC1 PHACTR1 PHC3 PHLDA1 PHLDA3 PHYH PIK3R1 PKIG PLA2G6 PLEKHB2 PLPP3 PLXNA2 PMP22 POLD3 POLR3D POU3F3 PPARA PPFIBP1 PPP1R10 PPP2CB PPP2R1B PRAG1 PRKAB2 PRKACA PRKG1 PRNP PROX1 PSAT1 PSMB10 PSMB6 PSMC3 PSMC6 PTK2B PTK6 PTN PTP4A2 PTPN18 PTPRK PTPRU PTX3 PUS7 RAB11B RAB11FIP3 RAB35 RAB6B RAB7A RAD21 RALGPS2 RB1 RBBP9 RBCK1 RCN2 REEP3 REPS2 RHOQ RIF1 RIN2 RING1 RINT1 RIT1 RMDN3 RMI1 RNF14 RNF220 RPA3 RPL35A RPS15A RPS27L RPS6KA2 RPS6KA5 RPS6KB1 RRM2 RRM2B RRP1B RUNX1T1 S100A10 S100A11 S100A4 S100A6 SAMD4A SART1 SCHIP1 SDHB SEL1L SEMA3A SEMA3C SEMA3D SEMA3F SEMA4F SEPTIN4 SERINC3 SERPINB8 SERPINE1 SERPINI1 SESN3 SFRP1 SGCD SGCE SGK1 SGPL1 SHMT2 SIX3 SLC12A6 SLC16A1 SLC24A1 SLC4A7 SLC9A8 SMAD1 SMAD2 SMARCE1 SMURF2 SNRPD2 SOCS3 SOD3 SORBS2 SORT1 SPARC SPOP SPRY2 SPRY4 SPTBN1 SPTLC1 SQSTM1 SRPRA SRPRB SRRM2 SS18 SSB SSBP1 SSR1 ST3GAL3 STAM STAT5A STK39 STMN1 STOM STRN STX12 STX3 STX6 SUDS3 SULF2 SUMO2 SYNE1 SYT1 SYT4 SYT7 TAC3 TAF15 TANC1 TBX2 TCAIM TCEA1 TDG TEAD1 TFAM TFDP1 TFDP2 TFPI2 TGM2 THBS1 THBS2 THG1L THRAP3 THY1 TIAM1 TIMP3 TMED2 TMOD3 TMT1A TNC TNFRSF10B TNFRSF9 TNNT1 TNR TNRC6B TOMM7 TOR1AIP2 TOX TP53INP1 TPM4 TRAPPC2 TRMT10A TSC22D1 TSLIG3A TTBK2 TTC17 TUBA1A TUBB TXNIP TXNL4A UACA UBA7 UBAC1 UBE2A UBE2H UCK2 UFL1 UHMK1 UHRF1 USP11 USP15 VAT1L VBP1 VCAN VCL VDAC1 VEGFA VLDLR VPS26B VPS28 VSNL1 WASL WDFY3 WDR35 XPOT YBX3 YJU2 YWHAB YWHAG ZBTB33 ZBTB5 ZFAND2B ZFP36 ZFP36L2 ZFYVE9 ZKSCAN7 ZMYM4 ZNF317 ZNF362 ZNF462 ZNF512B
Column: tp201562x14.xls-Sheet1-Unnamed_1
Caption: Click here for additional data file

Paper: PMC4471293 (part 2 of 2)
